Paper: PMC12357907 (part 2 of 2)
Gene lists read by software from the paper's tables and supplementary files (Rummagene). Names were converted to human gene symbols, whatever the organism studied; row order is not kept.

Column: 41398_2025_3509_MOESM2_ESM.xlsx-OL2_gene_set-GENE_NAME
Genes (863): AASDHPPT ABHD17C ACACA ACIN1 ACKR3 ACTL6A ACVR2B ADD2 ADGRA3 ADGRG1 ADGRL2 ADGRL3 ADGRV1 ADH5 ADNP AGO1 AKAP1 AKT3 ALDH7A1 ALKBH5 ALPL ALYREF AMD1 AMPH ANK3 ANXA2 ANXA5 APC2 APCDD1 API5 APLP1 APLP2 APOD ARF4 ARID1B ARK2C ARL4C ARL6IP5 ARPC2 ARPC3 ASF1A ATF7IP ATP2B1 ATP6V0E1 ATP6V1G1 ATP7A ATPAF1 ATXN2L ATXN7L3B AURKB AUTS2 B2M B4GALT2 BAG6 BAIAP2 BAMBI BAP1 BCL6 BEX2 BMP7 BOC BOD1 BRD1 BRD3 BTG1 C14orf132 C22orf39 C5orf15 CA2 CACHD1 CADPS CALD1 CALU CAMK2N1 CAMSAP1 CAP1 CAPNS1 CAPZA1 CARHSP1 CASC3 CASD1 CBR1 CCAR1 CCDC85C CCNB1IP1 CCT8 CD109 CD276 CD47 CD59 CD63 CD9 CDC25B CDC37 CDCA5 CDH2 CDK14 CDKN1B CDKN1C CELSR1 CELSR2 CENPB CENPV CERK CERS6 CFL1 CHD7 CHN1 CHST11 CISD1 CITED2 CKB CLDN11 CLDND1 CNDP2 CNOT1 CNOT12 CNP CNR1 CNTNAP2 COA3 COL11A1 COL6A1 COL9A1 COX6A1 COX7A2 CPE CRABP1 CRB2 CRHBP CSNK1E CSRNP3 CTBP1 CTCF CTNND2 CTPS1 CTSC CXCR4 CXXC4 CYP20A1 CYYR1 DAAM1 DACH1 DAZAP1 DAZAP2 DCC DCLK1 DCTPP1 DCX DDR1 DDX24 DDX42 DHCR7 DKC1 DLAT DLG5 DMTF1 DNAAF5 DNAJA2 DNAJB6 DNMT1 DNMT3A DOK5 DPF2 DPYSL2 DPYSL4 DPYSL5 DRAXIN DTX4 DTYMK DUSP4 DYNLL2 DYNLT1 E2F5 EBF3 EBP EEF2 EFNB1 EFNB2 EFNB3 EFTUD2 EHMT1 EHMT2 EID1 EIF3B EIF3D EIF4A3 EIF5AL1 ELAC2 ELAVL2 ELAVL3 ELAVL4 EML1 ENPP2 ENTREP3 EPB41 EPB41L2 EPB41L5 EPHA3 EPHA4 EPHB2 EPS8 ERRFI1 ETS1 EVL EXOSC8 EXT1 EZH2 F2R FABP5 FAM168B FAM181A FAM89B FAT3 FAT4 FBXO11 FBXO21 FEZ1 FGFR1 FGFR2 FGFR3 FKBP4 FNDC5 FOLH1 FOS FRAS1 FXYD6 FZD2 FZD3 FZD7 G3BP1 GABRB3 GALC GAS1 GBX2 GDI1 GFRA1 GID8 GINS2 GJC1 GLG1 GLI3 GNAQ GNAS GNAZ GNB2 GNG3 GNG4 GOT2 GPBP1 GPC3 GPC4 GPC6 GPI GPR155 GPR17 GPX4 GRB10 GREB1 GREB1L GRINA GSE1 GSTA4 GTF3C1 GULP1 HAUS1 HCFC1 HDAC3 HECTD1 HELLS HES5 HES6 HIC2 HIP1 HLA-A HMCES HMGA1 HMGCR HMGN2 HNRNPA0 HNRNPA1 HNRNPA2B1 HNRNPAB HNRNPH3 HNRNPR HNRNPU HNRNPUL2 HOXA3 HOXA4 HOXB2 HOXB3 HOXB4 HOXB5 HS6ST1 HSD17B12 HSP90AA1 HSP90AB1 HUWE1 ID1 IDH2 IFI6 IFIT1 IGDCC3 IGF2BP1 IGF2BP3 IGFBPL1 IL6ST ILDR2 ILF3 IMPDH2 INA INSM1 IP6K2 IRX2 IRX3 IRX5 ISG15 ITGAV ITGB8 ITM2B IVNS1ABP IWS1 JAG1 JAM2 JUND KAT6A KAT7 KBTBD6 KCNQ2 KDELR2 KDM3B KDM5B KHDRBS1 KHSRP KIF1A KIF21A KIF22 KIF3C KIF5A KLC1 KLHL23 KMT2A KNOP1 KPNB1 LAMP2 LAMP5 LAPTM4B LDHA LGALS1 LGR4 LIMA1 LIN28A LIN28B LIPG LITAF LMNB1 LMNB2 LMO3 LMO4 LPP LRIG1 LRRC8A LSM2 LSM5 LUC7L2 LYPD1 MAD2L1 MAEA MAGI1 MAL MANF MAP1B MAP1LC3B MAP6 MAPK10 MAPK8 MAPRE2 MARCKS MARCKSL1 MAT2A MAT2B MATN3 MBOAT7 MBP MCAM MCM2 MCM3 MCM4 MCM6 MCRS1 MDC1 MDH1 MEAF6 MEIS1 MEIS2 MEX3A MEX3B MEX3D MGST1 MIB1 MID1IP1 MIDN MKNK2 MLLT1 MPLKIP MRPL11 MRPL23 MRPL3 MRPL42 MRPL52 MRPL57 MRPS21 MRPS27 MRPS34 MRPS9 MSH6 MSI1 MTA1 MTHFD1 MTMR9 MVD MYCN MYL12A MYL12B MYL6 MYL9 MYO10 MYRF NAP1L1 NAP1L4 NAV1 NCALD NCAM1 NCAN NCAPD2 NCOA5 NDNF NDRG4 NDUFA13 NDUFA3 NDUFB8 NDUFV3 NEBL NEDD4 NEFM NELL2 NEO1 NES NFE2L2 NFYB NHLH1 NHLH2 NICOL1 NIN NIPSNAP1 NKAIN1 NKAIN4 NMU NNAT NOC2L NOLC1 NONO NOP10 NOP56 NOTCH1 NOTCH3 NOVA1 NPC2 NPPC NR2F1 NR2F2 NR6A1 NRARP NRIP1 NSD1 NSFL1C NSG1 NT5C3B NTPCR NTRK2 NTRK3 NUDT11 NUDT3 NUP160 NXN OCIAD2 ODC1 OLFM1 OLFML2A ONECUT2 ORMDL3 OTUB1 PA2G4 PABPC4 PABPN1 PACS2 PAFAH1B3 PALLD PALM PANK1 PATZ1 PAX6 PBX1 PCDH17 PCDH18 PCM1 PDCD2 PDE7A PDPN PEA15 PEBP1 PFAS PFDN4 PFKM PGM2L1 PHF21B PHF5A PHF6 PHGDH PHIP PHLPP1 PHYHIPL PIK3C2B PIK3R3 PIP4K2A PKIA PLAT PLEKHO1 PLP1 PLXNA1 PLXNA2 PMP2 PMP22 PNRC2 PODXL POGK POGZ POLR2C POLR2D POLR2E POLR2H POLR2I POLR2J PON2 POU2F1 POU3F3 POU3F4 PPDPF PPIL1 PPM1G PPM1L PPP1R1A PPP2CB PPP4C PPT1 PRKAR1A PRKDC PRMT1 PROM1 PROSER1 PRPF19 PRPF8 PRSS23 PRTG PSD3 PSMA2 PSMC4 PSMD2 PSMD3 PSMD4 PTBP2 PTCD3 PTCH1 PTMA PTN PTPRD PTPRF PTPRN2 PTPRZ1 PTTG1IP PYGB QPRT RAB10 RAB11A RAB2A RAB5A RAB6B RAB7A RAC1 RAE1 RAN RASSF4 RBFOX2 RBM12 RBM14 RBM15B RBM17 RBM22 RCAN1 RCOR2 RDH10 RDX RFX3 RGCC RGMA RGMB RGS20 RHBDL3 RHOC RIF1 RND2 RND3 RNF145 RNF168 RNF38 RNF44 RNF5 RNFT2 RPA1 RPL10A RPL11 RPL17 RPL18 RPL18A RPL24 RPL28 RPL30 RPL32 RPL34 RPL35 RPL36 RPL36A RPL37 RPL4 RPL6 RPLP0 RPLP2 RPS11 RPS12 RPS14 RPS16 RPS19 RPS2 RPS20 RPS21 RPS26 RPS27L RPS3 RPS5 RPS6 RPS7 RPS8 RRM1 RSBN1 RSL1D1 RTN1 RTN4 RUFY3 RUVBL1 S100A10 S100A11 S100A6 S100B S1PR3 SACS SAFB SALL1 SALL2 SALL4 SAT1 SBK1 SCD SCG3 SCRG1 SCRIB SCUBE2 SCUBE3 SDC1 SEMA5B SEPHS1 SERBP1 SETBP1 SETD2 SF3A3 SF3B2 SF3B3 SFPQ SFRP2 SHMT2 SHROOM3 SIRT2 SKP2 SLC12A2 SLC1A3 SLC20A1 SLC25A3 SLC38A1 SLC39A6 SLC39A7 SLC44A1 SLC4A8 SLC7A1 SLIRP SLIT1 SLIT2 SMAD1 SMAP1 SMARCA4 SMARCB1 SMARCD1 SMC1A SMO SMU1 SNN SNRNP200 SNRNP70 SNRPA SNRPE SNRPG SNRPN SORT1 SOX1 SOX12 SOX3 SOX6 SOX9 SPAG16 SPAG9 SPON2 SPTSSA SREBF2 SRF SRGAP3 SRI SRM SRP68 SRPK1 SRRM1 SRRM4 SSBP2 SSBP3 SSR1 SSX2IP ST8SIA1 STAG1 STIP1 STK25 STMN2 STMN3 STOX2 STRBP SULF1 SULF2 SUV39H2 SV2A TACC3 TAGLN3 TBPL1 TCF3 TCOF1 TCP1 TEAD2 TENM3 TFAM TFDP2 TFRC THRAP3 THSD7A TIMELESS TIMM50 TIMM8B TKT TM4SF1 TM7SF2 TM9SF3 TMED10 TMED5 TMEM123 TMEM14B TMEM97 TMSB10 TMX1 TNFSF4 TNPO3 TNRC6A TOB1 TOX TOX3 TP53BP1 TP53I11 TRAP1 TRAPPC1 TRIB2 TRIM28 TRIM37 TRIM71 TSC22D1 TSLIG3B TSN TSPAN14 TSPAN18 TSPYL4 TTI1 TTYH1 TTYH3 TUBA1A TUBA1B TUBB TUBB2B TXNDC17 TXNRD1 U2SURP UBA1 UBAP2L UBE2L6 UBE3A UBFD1 UBTD2 UCK2 UGT8 UNC119B UQCRC2 USP34 USP39 VANGL2 VAT1L VIM VMA21 VMP1 VPS72 VTI1B WASF1 WASF2 WASF3 WBP11 WDR5 WDR6 WDR82 WIZ WNT5A WSB1 XPOT XPR1 YBX1 YLPM1 YWHAQ ZBTB16 ZC3H13 ZC3H14 ZEB1 ZFHX3 ZFHX4 ZMAT2 ZMIZ1 ZMYM2 ZNF260 ZNF292 ZNF445 ZNF48 ZNF503 ZNF512 ZNF770 ZWINT

Column: 41398_2025_3509_MOESM5_ESM.xlsx-PubmedSearch-Pubmed_search_article_number
Genes (56): AANAT AARD ACTL8 ADRA2A APOE APOL3 ARHGEF5 ASPG BCO1 BMP3 CPXM2 CRYAB CRYBA2 ERG GALNT5 GMNC GREM2 HABP2 KCTD19 KLHDC7A LGALS1 LGALS9 LHX1 LIN28A MAGEA2 MAGEA2B MCM8 MFAP5 MX2 MXRA8 MYL4 PEAR1 PLSCR5 POTEM POU5F1 PPIAL4C PRB1 RNF212 SIX2 SLC17A9 SLC30A8 SLC39A4 SLC7A10 SP8 SPX TBX15 TCF15 TMC1 TMEM171 TMEM271 TNNT1 TPH2 TRIM48 UGT2B4 ZNF208 ZNF492
